Gene lists read by software from the paper's tables and supplementary files (Rummagene). Names were converted to human gene symbols, whatever the organism studied; row order is not kept.

Genes (10): F2, ITGB3, MMP3, FGB, F5, F7, MTHFR, SERPINE1, F13A1, NOS3
Column: 1471-2164-7-291.nxml--Abbreviation
Caption: detection system has been used and a comprehensive comparison of genotyping results with Pyrosequencing [**1**]  Genotyped polymorphismsSERPINE1NOS3MTHFRITGB3FGBF13A1F7F5F2MMP3

Paper: PMC1657021
